Paper: PMC10611741 (part 3 of 3)
Gene lists read by software from the paper's tables and supplementary files (Rummagene). Names were converted to human gene symbols, whatever the organism studied; row order is not kept.

Column: 41467_2023_42531_MOESM21_ESM.xlsx-SD18-GeneSymbol
Caption: patient were considered. Application of this filter resulted in 147 homozygous deletions (Supplementary Data **18**)  Supplementary Data 18
Genes (13): ATAD3B B3GALNT2 BDP1 C4B CFHR3 FANCD2 FCGR3B GNAQ HBA2 OCLN OTOA RALGAPA1 SMN1

Column: 41467_2023_42531_MOESM19_ESM.xlsx-SD16-GeneName
Caption: well as 57 homozygous variants (5 LoF, 46 missense and 6 synonymous; Supplementary Data **16**)  Supplementary Data 16
Genes (6): C4B CFHR3 OTOA PMS2 SMN1 STRC
